Paper: PMC12455789
Source: Rummagene, which extracts columns of genes from supplementary tables. Genes are given as human symbols even where the study used another organism, and not in the table's order.

Column: 13023_2025_Article_4034.nxml-Table_1-InflammationMarker
Genes (7): CCL19 CCL21 CCL27 CCL28 CXCL12 HMGB1 TSLP
